Gene lists read by software from the paper's tables and supplementary files (Rummagene). Names were converted to human gene symbols, whatever the organism studied; row order is not kept.

Genes (10): CCL2, CCL4, CXCL10, CXCL8, IL12B, IL17A, IL2, IL4, IL6, TNF
Column: 44303_2025_79_MOESM1_ESM.pdf-5-Unnamed_0

Paper: PMC12021656
